Gene lists read by software from the paper's tables and supplementary files (Rummagene). Names were converted to human gene symbols, whatever the organism studied; row order is not kept.

Genes (2078): ETFB, KIF2A, LMAN2, ANAPC13, ADRM1, DCDC2, CEP350, PET100, CD40, ACADM, CLDN1, ATP1B1, COLEC12, RIF1, PHPT1, TGS1, PDZK1, NDUFB7, RPS5, ARHGAP18, NARS1, USP10, RPL23A, IFT25, ARHGAP5, GATM, USP3, DOK2, ZNHIT1, TNFRSF1A, RPS16, AGTRAP, SPG21, PSMC5, SAMHD1, EIF4B, ZNF844, SETDB2, LIMD2, HNRNPD, SGK1, ATP5MC2, ARPC3, MECOM, ACAT1, FAM120A, DGCR6L, CAPZA2, MZT2A, RANBP1, MUS81, TREM2, WAS, SLX9, MYOF, TWSG1, NDUFS6, USPL1, ZMYND11, RAMAC, MEF2A, CD84, REX1BD, XAF1, MYLIP, CST3, RPL10A, IAH1, RPL35, CD47, MARCO, ID2, FDX1, SLC43A2, SH3GLB1, ITSN2, TET2, CCDC57, CTSD, XRN2, MED29, STAG2, GBP3, CNTRL, SRSF11, LYN, FOXN2, SRSF7, AP2B1, NBPF1, PGLS, NSD3, RASA2, CXXC5, MBP, TIMM8B, PRRC2B, SUDS3, ZNF644, RPL4, LSM12, IFRD1, USP8, MT-ND2, NIFK, LRRC25, MTDH, CD63, ZNF703, LONP2, ATG14, TMEM50A, DIAPH2, SELENOF, ANKRD10, PNPLA8, RGS18, TCF12, RASGEF1B, KIAA1143, AHCYL1, PPM1G, OGFRL1, ATF7IP, ASGR1, TRAPPC6A, BLTP1, TMCC1, RPS17, PPFIA1, CHD2, NME1, HCLS1, SPART, GCSH, MGLL, SMIM24, MT1H, RAB2A, CHMP1B, MYL6, FKBP2, BCLAF1, STX4, ROCK1, PSMB9, EEF1B2, MPEG1, DDX50, PRDX1, AFG3L2, USP15, AP1B1, SELENOP, HMGN3, NDUFB4, ERLEC1, AFDN, U2SURP, BAZ2B, CHCHD5, NDUFAF8, PAPSS2, ESCO1, DHX29, GPX3, PTTG1IP, MRPL43, RPL8, CHP1, SNAPC1, PHF3, CKAP5, NDUFA2, GSTM3, DYNLL1, PLXDC2, PSMD8, PIN1, TIMM17A, PTPRC, NACA, SLC31A1, MRPL23, MYCBP2, CHURC1, DDX42, EIF2AK2, TPT1, NDUFB1, SPAG9, POLR2F, CAVIN1, MRPL37, RPL19, COX7A2L, PTRH1, PRMT2, SSNA1, GABARAPL2, SRRM1, SELENOK, RPL18A, CHCHD2, TULP4, A2M, CMTM3, RAB31, RGS2, TNIP1, A1BG, CHD4, WASHC2C, HLA-DPA1, WFDC2, HSD17B4, PSME2, BAZ1B, SMARCA5, GABARAP, CRIP1, RESF1, ING2, PLAAT4, PARP14, HSD17B14, NDUFB5, PHF20L1, HSPA8, NFIC, COX8A, RDH11, SOD2, NCOR2, MITF, FCHO2, MAL, TAOK1, REST, GOLGB1, TXNIP, HSP90AA1, MYADM, TAF1B, NDUFAB1, SCAMP2, TAX1BP1, VPS37A, BLNK, MRPL41, MPHOSPH10, ARRDC4, HNMT, ATRX, LITAF, EIF1AY, RASSF2, PPP1R15B, MPDU1, MKLN1, CORO1A, FPR1, WDR43, ATP5MJ, DNAJC7, EIF4A3, NTAN1, TCP1, COPS6, TBCA, ORMDL2, RPL22L1, PMF1, RAB14, PARL, SEC22B, COX4I1, ANKRD26, DIPK2A, DPP7, MCEMP1, RPA3, OAZ1, COX14, UGCG, MANF, RPL22, VPS4B, TCN2, MRFAP1, MIOX, HS3ST1, SSRP1, PKN2, PKIB, RND3, TSC22D1, SERTAD1, RAB5IF, BBX, UBTF, BCAP31, FAM111A, RPS13, SEC62, SPCS3, COX7A2, CLNS1A, UFC1, HCST, FXR1, ALDH3B1, PTGS2, NDUFA13, KPNB1, GID8, TPD52L2, UBLCP1, RPS15A, LAMTOR4, PPM1K, LYL1, DYNC1I2, IL1B, FOSB, RENBP, USP12, BAG3, COPE, KLF4, EIF2S2, CXCL12, EXOSC4, SDAD1, STARD7, PURB, CDC23, KIF20B, WDFY4, LUC7L3, PLEKHJ1, CFP, MAF, TMEM230, TMOD3, ATP6AP1, MARK3, MLEC, TXNDC9, SMIM7, ZC3HAV1, CBX3, TKT, USP1, PIM3, CTSL, ANAPC7, TMEM167B, PPP1R18, CDKN1C, LARP1B, ATP5PO, SNU13, DNM1L, NHP2, DYNC2I1, EPB41, GGTA1, OSTF1, CLDN4, RPL3, TRA2B, NBPF14, GMNN, HTATSF1, HSD17B10, OSBPL3, UBA2, GTF3C6, RPS4Y1, CKLF, SELL, TRADD, MRPS34, ATF6, CNOT1, KCNJ16, ATP5MC3, RIPK2, ABCB1, PAFAH1B3, MAFB, CYBA, LYPLA2, FCGR2C, C1GALT1C1, LAMTOR2, HGF, DDAH2, GIMAP7, PTBP3, PFDN2, ARHGDIA, FIBP, SP110, SRPRA, CREBRF, PDIA3, TSNAX, HLA-B, PSME3IP1, UXT, MICOS10, POLR2J, ATP6V1B2, DYNLT1, RPL36A, ELAVL1, CARD16, MCL1, TSPAN3, SF1, UQCC5, PRELID1, PPP1R10, SEC11A, SMC3, KRR1, RAP1A, MIS18BP1, LSM1, DUSP2, CEP95, DGUOK, FGL2, RPL11, HLA-DQA2, SPRY1, KIF5B, ZNF438, SNRPD1, PGAM1, CPM, STXBP2, APC, SEM1, CD74, ARPC4, TOP1, PAXBP1, SLC16A3, JAK1, VPS28, OSM, GALNT1, CDA, EZR, SMC2, GLIPR2, ADM, THRAP3, FARP1, TNFAIP3, HSDL2, RCSD1, TXN, LILRA5, SF3B4, SVIL, ZNF618, ARL5B, QSOX1, HOOK1, OTULINL, ATP5MC1, PMAIP1, LMAN1, HIF1A, ECHS1, VSIR, NRP2, APPL2, NPTN, DNAJC8, DAAM1, MYL12B, PRDX6, SMAP2, GTF3C3, TMEM52B, ZFP36L2, TUT4, MRPL12, GNAS, ADAM28, TMEM184C, ALDH1A1, CLEC10A, KDSR, NDUFS5, BLTP3B, SDF2L1, HOMER3, TERF1, CALM1, NDUFC2, POU3F3, CDKN2AIP, BTG2, LRCH4, XPC, GNAI2, RPL12, ZNF593, NCOA1, RPS2, RPL27, AXL, IFI27L2, GPATCH11, CTSK, CHI3L1, APLP2, CD83, TP53I11, ZC2HC1A, CD46, PDXDC1, SERF2, CEP290, ACTG1, ZNF652, SQSTM1, SPAG7, RAN, TPR, TSTD1, SSU72, APOBEC3C, UTRN, LLPH, CERT1, MS4A7, NRDC, SEC61G, UMOD, SMC6, TUBB4B, BRMS1, SSBP1, PTPRA, DCAF11, MYO1F, GPNMB, ENOSF1, SEC31A, FCER1G, TRMT112, PPFIBP1, DNAJA1, RPS27A, ELOA, RPS19BP1, UROS, HEXIM1, ARPC2, IPO7, AP3S1, RPS19, PUF60, TGFBR1, LSM3, MRPL54, CXCL3, UBR5, VPS13A, MRPL51, PRRC2C, RBPJ, SMARCC1, DEK, NICOL1, FEZ2, MRPL24, LRRFIP1, BDP1, TMEM160, POLR2K, RHOC, CNN3, RETN, NCOA4, ARPC1B, C19orf12, ISG15, SNRPE, PDLIM7, IL32, NDUFB10, AKR1B1, EGR2, TALDO1, MACC1, NDUFA10, MAP2K2, SEC61B, BOD1L1, SNRPB, FXYD2, MXD4, FTL, SYAP1, COX6C, HLA-DQA1, ATF3, NOP58, LMBRD1, PTGES2, CYB561D2, PPARG, PRKACB, FMNL2, EIF3G, TMA16, DNAJC21, XRCC6, PGK1, CHMP4B, GIGYF2, PRPF40A, H4C3, H1-0, DNTTIP2, LSM6, GSTO1, MT-ATP6, PRKCB, CALHM6, LRRC8C, SETX, RDX, HVCN1, CYB5A, WNK1, GET3, TMEM14B, SERPINF1, ARL4C, LTC4S, FNBP1L, PARP4, HADHA, AP2A2, CIAO2B, FAAP20, EMC6, HSPA1A, SRP9, MCTS1, SIGIRR, COPZ1, PLAC8, LGALS1, EPRS1, CCDC186, WASL, CXCL1, CD33, SLC8A1, ACTR2, BTF3, CASP1, HLA-DMB, BMP2K, GPATCH2L, SRP14, ANAPC5, RHOA, TPM3, GPBP1, ANKRD12, VOPP1, SENP6, CHD6, MCUB, CASP3, SERPINB9, CSTA, ZBED1, COX15, C3, JUN, EIF4G3, CLEC5A, BLOC1S1, LMNA, ZC3H14, MYO6, AMD1, ELOC, ZYG11B, GAPT, IKZF1, MTHFD2L, IMP4, RUFY2, ASCC3, CCND1, BACE1, NDUFB8, MT1X, PSMD4, MAN2A1, ZC3H13, HSBP1, ZNF106, MRC1, CKS2, OCIAD2, PDCD6, TOR1A, IER2, DSE, DST, CHORDC1, CEBPB, SMARCB1, CD2AP, SRP72, YTHDC1, DAZAP1, TGFBI, CACYBP, TBC1D5, CLTB, POLE4, CD14, C5AR1, AP3B1, CADM1, SUMO2, DHRS7, RBMX2, SHTN1, STRN3, KCNN4, SPEN, PPP1CA, PIAS1, CLTRN, RASSF4, FRMD4B, LTAP1, IRF8, PNRC1, NDUFA1, GSPT1, TSN, PSEN1, NRIP1, CCDC88A, CNPY3, MGMT, GSDMD, CIRSR, UBE2R2, RPS21, CMPK1, TRAM1, EIF4A1, CTSS, NUS1, CD44, RAB11FIP1, SP100, TMSB10, ARPC5, SLC1A3, SPECC1, GSTK1, PRP4K, SMAP1, KCTD12, RSRC2, MMP14, MKNK1, RPLP0, ABCF1, NAP1L4, NCOA3, TENT5A, PHF6, SLC2A3, CRCP, EIF3E, C1orf162, CCT6A, ARL2, NAIP, TRIM24, PPID, SFT2D1, PCYOX1, TSPO, GK, HP1BP3, ATXN10, DNAJA2, PLIN2, CDC5L, POLR2G, PSME1, CLINT1, DNASE2, POLR1D, LACTB, PCM1, UQCR11, UBE2L3, ATP5ME, CKAP2, HERPUD1, HCFC1R1, CACUL1, ADD3, SLAMF7, TRIP11, ZNF24, RPL18, PAIP2, SRRM2, DOCK2, P2RY13, LSM2, CPSF2, POLR2I, RPS6KA2, ARL6IP4, PCSK1N, RAB1A, MT1F, DDX18, ARMCX3, ATP1A1, POLE3, VAV1, TANK, SERP1, GPR155, TTC19, MAT2A, KATNBL1, H2AZ1, ANO6, RPL7, PLD3, GUSB, SMIM10L1, HSPD1, SETD2, EPCAM, RGS1, CYBC1, OSBPL8, CTNNB1, NIBAN1, MAP4, ACTB, LAMB1, EMP3, GPR34, ZFYVE16, IVD, FCGR3A, UBE2H, C1D, DRAP1, FYTTD1, RNASEH2C, CUEDC2, CD37, HLA-DOA, ANAPC15, MIA2, BST2, PDE4B, BHLHE41, ADIRF, OFD1, HLA-DRB5, CFAP298, BRK1, ICAM3, ISOC2, SBDS, IKBIP, S100A2, HEXA, MRPL36, CHD1, VCF2, CYLD, RPAP2, CCDC6, ARF3, USB1, NUPR1, PTH1R, EFR3A, KIDINS220, GNG11, RECQL, PPP4R3B, PTRHD1, CLCN5, NKTR, TYMP, SERINC3, COX7C, YWHAB, RPS6KB2, SCNM1, PCF11, CDV3, CCL3, GM2A, FAM13B, CTSZ, TPI1, SCAND1, LAMTOR5, MFHAS1, NDUFS1, GARRE1, RNF181, NIPSNAP2, MEF2C, BRCC3, WDR70, CXCL2, TMF1, RPLP2, IRAK1, DOCK8, FKBP15, OGA, ING3, VAPA, FAU, CIRBP, NEDD9, H3-3A, C1QA, RPL41, ACAP2, IFI16, INO80, COQ7, TOPORS, NOLC1, YME1L1, PFDN5, CHMP5, CXorf38, PSMA2, OPTN, IGFBP7, DDX24, SMCHD1, C11orf58, CCDC124, AKR1C3, PLRG1, UBE2I, CALM2, RPS3, TRAPPC2L, FCN1, ACSL4, TMEM183A, MMP9, REV3L, KLF10, ZBTB1, RSRC1, FLNA, TIMM10, MYSM1, UBQLN1, USP34, VSIG4, PSAP, VDAC1, CDC26, EMC4, ALDOA, EPC1, PAK1, HACD3, PDIA6, TRABD, RPS10, DIS3, RPS27, THOC2, BRD2, COXFA4L3, DNAJC9, RPS15, CEBPZ, HLA-C, TGM2, HSPH1, UBE2D1, YLPM1, PQBP1, AKAP12, CLTA, TERF2IP, ZNF428, CD68, PIN4, KAT6B, LARP7, SRPK2, TNFAIP2, MT-ND4, YY1, SRSF3, OSTC, LUZP1, ALCAM, SOD1, GNL3, HMGN1, RPL29, DNAJB1, EIF5, SMC5, NIN, ODC1, PHIP, NR4A1, TOMM7, EBAG9, PBRM1, FCER1A, COMMD6, PSMB10, XRRA1, UBAP2, NFE2L2, KMT2A, BZW1, SLC11A1, SMNDC1, DPM2, SOAT1, SH3KBP1, PLPP3, COPB1, HNRNPH2, TIMM13, PSMA7, RNF167, SEC14L1, RPL21, PPIL4, SOCS3, FCGRT, CLU, PSMB8, RNASE1, BTF3L4, RIN2, INSIG1, DCAF6, CHD8, FKBP1A, EMB, NEMF, BFAR, BAG6, FIS1, SPN, CST6, ZBED5, PRPF38B, PTAFR, TGFB1, NPAT, TACC1, WSB1, WIPF2, MOSPD2, DDIT3, MTX1, NUCB2, SNRPG, TAOK3, AP1S1, SOX4, SFSWAP, HSP90B1, TYROBP, MT1G, FKBP8, CTR9, MT1E, RBX1, IRF1, GMFG, DAB2, PSMB1, CIB1, H1-2, GPX1, TRAPPC1, DAZAP2, PPP2R5E, CSF2RA, HMGN2, TPM4, MRPL14, CYP20A1, NOP10, ATP6V1F, NCOR1, TOMM5, CISD3, DHRS3, NDRG1, RHEB, WBP4, RAE1, UQCRC2, NFKBIA, EFCAB14, EIF6, FAM204A, NCF2, GLRX5, CBX5, SUPT16H, RPL9, MT-ND4L, AIF1, FMNL1, SNRPF, CRYAB, TGOLN2, SSR4, WTAP, ADI1, STAT1, TXNDC17, CLEC4A, SPTY2D1, ARF5, ATF4, CWF19L2, MRPS35, KLF6, RPS25, UBE2S, PURA, IK, SNX5, PSMB7, HNRNPU, PYCARD, SRP19, SERINC1, PSMB3, SRSF9, NAA15, COA4, IL1RN, HNRNPA1, RNF145, SNX29, NT5C3A, CTBP2, RPL30, RAP1B, COX6B1, BROX, ILF3, PICALM, SYNRG, UVRAG, CCDC112, ST13, MCRIP2, GPR183, UQCRH, APRT, JPT1, MRPL28, VCAN, RFC1, CRTAP, SPP1, ZFR, ARPC5L, HLA-DMA, USO1, RAC2, PIK3C2A, ZNF326, TM2D1, GSAP, PHLDA1, MRPL33, RNF168, EIF1, HLA-A, HPRT1, UBL3, CARHSP1, MS4A6A, LSM4, KTN1, ITPR2, LAP3, RPL34, NUFIP2, SNX6, WBP11, OSBPL11, CYTIP, TMX4, PEBP1, PKM, TOB1, RAD21, CHMP2B, PSMB4, ATP5MF, STXBP3, PPP1CB, NDUFS8, EIF3L, HNRNPF, WDR83OS, UQCRQ, PLBD1, DUSP23, GNA15, CLCN3, IFIT2, MAP3K5, MT-ND5, CYBB, NDUFA8, CCL2, PPP4C, SGK3, SF3B6, BBLN, FER, NR3C1, MGST1, ZMYND8, DPYSL2, USP53, RPS4X, S100A10, CDK2AP2, SRSF4, PLSCR1, BLOC1S6, PXK, VEZF1, RNPEP, UQCC2, TMEM167A, STRBP, GUK1, DDX6, HMGA1, ATOX1, IGSF6, CCDC174, FAM174C, EIF5B, MARCKSL1, SF3B1, CUX1, CCNK, KDM6B, LPL, G0S2, ZKSCAN1, TEN1, LDHA, GLUL, GINM1, UBE2D2, TMBIM4, NDUFA11, PSMB6, TUBGCP2, LIMS1, DEFB1, GDI2, SKIL, SPARC, NR4A3, RPS12, COX5A, LY96, WASF2, KYNU, ASH1L, TMBIM1, ATP5MG, CTCF, GADD45B, ARID4B, ITM2C, RTF1, NDUFB9, ANAPC11, LAGE3, B2M, CUTA, TMED4, HSPA5, FUOM, EPB41L2, DCTPP1, PDE8A, DNPH1, TCF4, UFL1, LSM8, IWS1, MT-CYB, ANKRD36C, NDUFV1, GRINA, EDF1, DBNL, ZFAND6, NCF1, RSL24D1, RRAGD, UBA52, RNF13, ARHGAP29, TMEM192, IDH3G, TOMM22, PHF14, CAMTA1, CLIP1, APOC1, STX12, KCNJ5, EEF1A1, CXCL16, TFDP2, TSEN34, COMMD7, CD300A, NBN, FN1, HES1, RNASE2, KIF16B, RPL32, CITED2, MRPS25, CHD9, HSPA4, SLC39A10, FPR3, PRDX5, ARLN, GSTP1, RPS28, TMEM256, AP1S2, CD2BP2, FNBP1, RBM3, H2AZ2, CYRIB, MVP, SLK, TCEAL3, TRA2A, RPL7L1, CD81, SLU7, VAMP2, CYFIP1, MT-ND6, IL6ST, CBX1, TMEM258, RBM25, GAPDH, TTC3, LST1, MIA3, SDHD, SAT2, RPL37A, ALOX5AP, CCL4, MT-ND1, MT-CO1, VPS29, ZNF331, RPL14, FUNDC2, HCAR2, NUP214, VPS36, GCA, CUL3, NAGK, ADGRF5, HNRNPM, PTBP1, EFHD2, TBC1D1, AURKAIP1, SP140L, RPS18, CCNYL1, ZCCHC2, RPS3A, CMTM6, SPI1, SELENOH, MPHOSPH8, ATP6V0B, SNX9, HLA-DQB2, LGALS3, SEC63, RPS14, EEF2, FYB1, ACIN1, SDCBP, XRCC5, BRD4, MRPS21, NDUFB2, ITPRIPL2, CD59, SHOC2, GRB2, SYNE1, YWHAH, SLC25A37, CGAS, SDC2, RIDA, MAP2K1, CD300E, ATP6V0D1, ABCA1, FOXO3, CFAP97, RPL35A, SFRP1, ANXA7, VCL, CD93, PLPP1, RER1, NDUFA9, NUCKS1, RASL11A, C1orf122, USP47, RPL10, ZNF317, SERPINA1, PLAUR, IL4I1, MRPL34, CEPT1, CALB1, TNRC6A, MAP4K4, SCFD1, HNRNPR, CD52, KHDRBS1, NEDD8, SMARCAD1, S100A1, NRBF2, MRPL52, VPS13C, NCOA7, LPIN2, ZFAND5, POMP, PHAX, EIF2S3, MIF, PTPMT1, BIRC3, PRDM1, CSGALNACT2, THYN1, MPLKIP, PTPRE, DUSP1, CFL1, KHK, TDRD3, PPP1R2, TPMT, AKAP9, MPC1, GGCT, PIK3R1, POLR1H, RPP25L, APPL1, SCAF11, PPP1R15A, MT-ND3, SAMD9, SDHC, TOGARAM1, MTLN, LGALS2, RGS19, PSMA5, TMED9, FILIP1L, REL, ST6GAL1, IFNAR1, PALLD, SNRNP70, ANKRD36, POLR2L, PPP1R12A, CTSC, CAPZA1, RBBP6, RB1CC1, COPS9, LPAR6, PON2, SON, RHOG, NAT8, MT-CO3, VAMP8, AP2S1, IMPACT, SQOR, ISCA2, NFE2L1, PWP1, DHX36, GBP1, RNF44, IFIT3, ETV3, FOS, UBL5, DCXR, S100A12, CASP8AP2, RNASE6, DPM3, COX6A1, SEC11C, EVI2B, CORO1C, HOOK3, LPCAT2, IQGAP2, RRP7A, TNRC6B, RBM39, CDKN1A, UQCRFS1, EIF3M, RNPC3, HEBP2, VAMP5, PAK2, RPLP1, RHBDD2, ADAP2, SPCS2, GATAD1, PBX3, LIPA, ERH, NIT2, CCNL1, CCT2, HPS5, CCAR1, TFAM, PLEKHA5, AQP9, NABP1, RPL28, PSMA1, CANX, GOLGA4, MGP, CAST, NDUFB3, TLR5, PDS5B, SCD, PRDX3, CCND2, BEST1, POLR1F, RPL15, CRIPT, PIBF1, RPS6, LILRA2, SMARCA2, HMOX1, ATP6V0D2, CDC42EP3, IQGAP1, BPTF, MRPL3, OST4, TFEC, CEBPD, TBL1X, RPL24, FRA10AC1, TIPARP, ZNF124, TPP2, ATP5F1C, SMIM15, NUDC, TMEM60, MRPL20, RSF1, PLEK, PSIP1, SESN3, MRPL55, COX5B, PRPF18, RPS7, COXFA4, MPST, CAB39, USP48, ARL6IP6, GNB4, MSRB1, LYZ, FCGR2A, IP6K2, CCL5, IGFBP5, RPL13, SMC4, GLB1, LAMTOR1, PBDC1, TNFAIP8, SMCO4, TNF, CTSA, MAZ, DRAM1, IFI30, NOL8, PPARA, ACBD3, LSP1, FGD4, SIRPA, ZFC3H1, RPS29, MDH2, SLIRP, TMSB4X, SFPQ, NAPA, RHOQ, TAGLN2, GADD45GIP1, SYNE2, CCDC50, NR4A2, ZRANB2, SPNS1, PHKB, FBP1, GLA, VPS25, CEP162, FERMT3, JOSD2, MTPAP, GPX4, LSM5, ENY2, ATM, NDUFB11, RPL13A, PRPF6, SELENOT, SCAPER, ARL5A, PRR13, BRD3, PHACTR2, MTRFR, C19orf53, CA12, RACK1, YIF1A, RPL26, RPL6, SRFBP1, CCR5, PTPN1, ST3GAL6, PRXL2A, SLC1A5, NPL, MRPS5, ITSN1, CUL5, SCIN, RPL36, JUNB, KIF13B, UBXN4, AHI1, SSR2, SRM, GOLIM4, SIVA1, UBE2E3, RBP5, SAT1, CHMP4A, SESN1, SULT1A1, FNBP4, MBNL1, PHACTR1, IL7R, ANK3, AKAP13, RABAC1, MCFD2, TRMT1, HNRNPH1, PDZK1IP1, RRBP1, CCL4L2, CNIH1, ITGA4, SUMO1, NIPBL, ANKIB1, ODR4, PABPC4, CX3CR1, ECPAS, BCAS2, MTIF2, CTTNBP2NL, AP3D1, PABPC1, SERBP1, ITM2B, ERP29, TRIR, UQCR10, CD164, MYL12A, LSM7, ARID5B, CD300LF, PDCD4, SLC13A1, GAS7, DNMT1, LRRK2, SELENOW, ACP5, UBE2G2, PPIA, RABGAP1L, UBXN11, NUDT4, PRKCSH, DNASE1L1, GNPTAB, SMG1, ZFHX3, EXOSC6, TEX264, UQCRB, GADD45G, SETD5, SWAP70, DSTN, UBB, SLC39A4, ATP5F1D, PTPN2, HIGD2A, NFKBIZ, STK17A, RPS9, CCT4, EIF4E, OSBPL1A, FNDC3B, RPL38, ATP6V0E1, SPTLC2, CCDC59, CALCOCO2, RPS11, R3HDM2, ADAMTS1, HINT1, MT-ATP8, MAPKAP1, PDZD11, TLN1, PTPN11, MYO5A, ETNK1, RPS8, SMDT1, MIER1, GPRIN3, PLK2, SKP1, C1orf56, FTH1, CD24, COTL1, RPS27L, HECTD1, ENO1, SUPT4H1, SRGN, STMP1, ARID3A, MTF2, PERP, ROCK2, SPTBN1, KRTCAP2, GNPTG, ELOB, SLC12A1, HINT2, NASP, ZNF706, TSPAN14, CRBN, RSRP1, SYK, BANF1, KMT2C, S100A4, RPN2, APBB1IP, COX7B, S100A8, MARCKS, PARK7, DAD1, IER3, CHMP2A, TLE3, EPS8, SUCNR1, TLR4, NT5C2, INTS10, ARGLU1, SLF2, RPL17, ARL4A, CLIC1, NUCLEOLIN, HPGDS, S100A9, NOTCH2, NDUFV2, LENG8, HLA-E, MSR1, TRIM44, GADD45A, CDK11B, ACAA1, VDAC2, MED13L, TWF2, MZT2B, C1QBP, ZCRB1, MAFF, RPS20, BID, NUCB1, GPSM3, MTMR6, MICOS13, ATP5F1E, LYRM7, H2AJ, PTGES3, ARF6, PPA1, SS18L2, RABIF, BAX, DNAJB4, SDSL, ANPEP, CNPY2, UBE2J1, CXCL8, CTDSPL2, TIMP1, MRPS31, SUB1, NDUFS7, NUB1, MT2A, TUT7, BTN2A1, SF3B5, NOC3L, SECISBP2L, B3GAT3, S100A6, MAN1A2, LIMA1, DNAJC1, CHIC2, ZCCHC8, NOP56, TUBA1B, UCHL3, NDUFA3, PCMTD1, MSRB2, DERL2, RFXANK, GTF2A2, SKIC3, BHLHE40, NUP62, SLC7A7, RPSA, GCC2, ZNF524, SPCS1, MRPL27, TIMP2, S100A11, ZNF638, TMA7, TBCB, PTPN18, MED1, PFN1, JMJD1C, RAB42, SYPL1, RPL27A, IMMT, PPDPF, CNRIP1, CCL3L1, KNG1, ZFP36, KIAA0232, ATP5MK, RNF19A, C6orf62, DNAJC3, RSL1D1, WIPF1, BLVRB, HSP90AB1, ZNF44, ABRACL, ATP6V1G1, EEF1D, ISG20L2, RPL39, PPIP5K2, STARD3NL, EIF3A, TCIRG1, MGST2, CHCHD6, CLEC4E, CSDE1, DDT, HSD11B2, SH3BGRL3, VMP1, PJA2, BTG3, RPS24, RPL36AL, RPS23, CSE1L, ALDOB, SSB, PSENEN, TCERG1, RALBP1, PHACTR4, GRHPR, ITGAE, MERTK, CD53, UACA, SLC38A10, DRAM2, CD302, EEA1, TPM1, SAP18, PSMA6, H1-10, MRPS12, NBDY, MRPS18B, DDX39A, RPL7A, EGR1, VASP, SNRPD2, KIF22, UBE2B, TOB2, NR2F2, HTRA4, MAGOH, HIPK2, GTF2H5, KMT2E, CSK, FUBP1, SVIP, EIF3K, MAN1A1, RNF7, LAMP1, GDF15, DYNC1H1, MACF1, SLC50A1
Column: Table_10.xlsx-MC-gene_id

Paper: PMC8085501 (part 2 of 12)
